Paper: PMC12819386
Gene lists read by software from the paper's tables and supplementary files (Rummagene). Names were converted to human gene symbols, whatever the organism studied; row order is not kept.

Column: 41467_2025_67322_MOESM4_ESM.xlsx-Primers_used_in_this_study-Unnamed_1
Genes (8): COL9A3, CRACDL, GAPDH, IL4R, KRT13, NTNG2, TBC1D2, WNT7B

Column: 41467_2025_67322_MOESM7_ESM.xlsx-Figure_7-Unnamed_1
Genes (6): ARID1A, IL4R, KRT13, NTNG2, TBC1D2, WNT7B
